Paper: PMC6299574
Source: Rummagene, which extracts columns of genes from supplementary tables. Genes are given as human symbols even where the study used another organism, and not in the table's order.

Column: 13059_2018_1601_MOESM5_ESM.xlsx-Table_S3a-Unnamed_1
Caption: genes (eQTM-genes) associated with at least one CpG in one population group (Additional file **5**)  Table S3. (XLSX 157 kb)
Genes (692): C1orf54 PDXDC1 LY96 VNN1 FIG4 NUCB1 HLA-F FADS2 ADH5 PEX6 TEC ITGAE PRDX2 CEP128 ZNF586 TBC1D12 LRRC37A NECAP2 TRIM66 KIR2DL4 BMAL2 TMEM163 EEIG1 MAP2K5 SH3BP1 OSCAR LRP12 GRB10 ERI1 SLC4A8 RETN RPS6KA1 FCER2 ANPEP NT5C3B IL32 PSMB1 USE1 TPSAB1 DNPEP TFCP2 SLC25A19 PGGHG RCBTB1 LMTK1 ZNF547 ACTR3 ALG12 ADPRM NAV1 SIRT7 POLR2J WLS GAA RNASET2 CAMKK1 ERAP2 STAMBP SIGLEC9 UBE2Z LAMC1 SPSB1 SIRAL2 GTF2H1 SGF29 MRI1 PPP2R3C HLA-DRB1 MFSD11 ELF2 TXK NCF4 TP53I3 ARL11 CHCHD10 NCAM1 CEP85 PER3 DPF2 PPP1R11 C3AR1 ZZEF1 DNMBP NUMBL GSTM3 SDS CALML4 SLC1A5 SMARCD1 FAN1 CAPG CDIP1 HERPUD2 ARAP2 FDX1 NTPCR MRPL21 TYW2 MCM7 LRRC23 ZNF532 LOXL3 FRRS1 HGSNAT LDHA HDDC2 SNX11 NDUFS2 SLC41A3 QPCTL WDR45B MEI1 DEXI C1QA TPMT SLAMF8 NUP43 SULT1A1 SUCLG2 GSTM1 CYBC1 CYP4F3 CSKMT MN1 CDK11A ZACN PDK1 CRELD2 EML3 ADORA2B INTS1 MAT2A GPR137B CIB1 SYT17 TTC38 LIG4 ENGASE MAP3K13 ECHDC3 DDX39B D2HGDH VSIG10 MEP1A SLC22A5 RPL9 BUD13 TRIM37 DAPK1 APOBR ARVCF DLG5 CYP27A1 C19orf47 B3GNT2 WDR91 GLB1L MPHOSPH6 ANKLE1 TNNI2 GABBR1 HPD CLEC12B SGMS2 HASPIN NSA2 CEACAM3 FBXO31 AKAP10 LEPROTL1 FHL3 GRHPR DCTN5 DHRS7 BORCS7 SGTA TRAPPC2B SIRT1 SPRING1 CHURC1 LY6G5C HLA-DRB5 GOLM1 HPS3 SMG9 UBXN6 HEATR6 GJB2 ZNF821 VRK3 DOCK7 NMRAL1 SH3PXD2B CLN8 GCC2 IQGAP1 DYSF DCSTAMP CEP295NL GDPD5 HLA-DQA2 CYB5R2 H1-0 BNIP2 ASNSD1 CD244 ADCY3 TOP6BL CYP2S1 TSSC4 OSBPL5 TOP3A RIN1 MICB EMC4 UBL5 REX1BD ST6GALNAC4 TRAPPC10 VASH1 SERPINB6 PDPN SYNJ2 TMEM176A GALNS PAX8 MRPL51 PIGB TSNARE1 CEP104 AMZ1 EFCAB14 ACTR1B SH3BP4 RASA3 SSR2 U2AF1L4 TDRD9 FZD1 ZNF701 SPTBN5 BTN2A1 RDH13 EEF2K LST1 CEP68 APOE TLE5 SLC12A7 MSRB1 CFAP99 KANSL1 ME3 ROGDI PGM2 TRAM2 SYNC TMEM176B SLC67A1 PTPRM RTL6 EXOC2 SEC11A TRAPPC4 NPPA MYO15B GLIS3 PCGF3 AFDN CARD9 ATP5IF1 S1PR3 GEN1 FCHO2 SUSD1 CLMN ZNF493 ZNF79 PRKCB DNAJC8 CDKN3 RNPEP GGT1 ANXA6 SLC25A29 MROH6 STAC3 SIGLEC10 PLEC WWC2 UBASH3B PEAK3 CD247 PABPC4 PLPP1 ABHD11 TRIM27 SLC49A3 MYOM2 SPATA20 SLC35B2 RING1 MATK FLCN TRAF5 AP4E1 TMEM80 MAN2C1 HLA-DQB1 EIF2B2 PCIF1 CDS2 NPRL3 SEPTIN10 TBKBP1 COXFA4L3 PLXNB2 FPR2 LGALS2 ITGAM DDX11 STRBP HDGFL3 CLIP4 PDPR F13A1 HLA-DPB1 HOXB2 EXOSC9 ZC3H3 IQCB1 VPS9D1 ARV1 OBI1 LY6K RAI14 SLC4A7 TFPT CHRNB1 TREM1 LIN7B CISD2 NKG7 PTPRCAP CIZ1 ARL16 TBCD DCXR MED22 SSBP3 RTN4RL2 SLC25A34 CBX3 CAMKK2 NMB SEL1L3 CATSPER2 ANKRA2 SFXN5 GDPD3 C1orf216 YBEY ZFAND4 DCBLD1 TMTC1 TLE1 ITGB2 LAMB2 SIDT2 TOP1MT ACTMAP CASP7 STYXL1 NRDC MTNAP1 VEGFB B3GNT8 LILRA6 NUDT22 FRA10AC1 ZNF473 ACSL5 NDUFA12 FAM89A HTATIP2 RGPD8 FPGS ARL14EP POU6F1 ICMT MRPS16 DNAJC15 BCL9L CD151 C5AR2 MARK3 FAM24B DENND2D FEM1B RETREG3 BSG ZNF772 P2RX5 SCP2 TRPM4 DDR1 ITGB7 LSM7 ENTREP3 RTEL1 ZNF879 TMEM18 SLAMF9 RDH5 BCR ABR ZNF708 PLA2G4C JRK GCNT2 QTRT1 CD164 POLR2L TM4SF19 UBR4 SMARCB1 TLK1 ZNF175 CPT1B ZDHHC16 DBNDD2 COG8 TNFRSF10A SPACA6 NT5DC2 ZDHHC13 PLCB2 NARF RGL2 CYB5R3 PROCR FLNB CDC42EP1 FMNL2 TREML4 DPY19L1 ZNF134 VAMP1 FAM216A SMN2 MOCS2 EXOC3 GLMP RPL17-C18orf32 NQO2 P2RY11 NSUN4 ELP3 JUP BAIAP2 B3GALNT2 SKAP2 CDC16 HLA-DQB2 FOXJ2 APOC1 THBS3 LNPEP MATCAP1 FPR1 WNK1 ZNF776 ULK4 GSTM4 TPSB2 IMPA1 PLTP CRYZ DNAJC4 KLHL17 NRP1 HRH1 ABCC5 YPEL3 DLG4 TBC1D8 PYGB CCDC57 NFE2L3 BCL2L11 PPP1R17 GTF2F1 TSPAN33 ZNF718 CCDC50 AP3M2 ZNF875 SMG5 PCNX4 ZNF641 UBA52 IFRD1 CPSF1 CCDC92 PNMA1 CD81 AHNAK RUBCNL LSP1 SEMA4B PTGS1 RBBP8 MAP1S GTF2A2 P2RX4 TPRG1 CRISPLD2 PRKAG3 NEDD1 TAF7 GSTM2 NCAPD2 CBLN3 RBM6 NHERF2 ABAT AHRR AMDHD2 NCS1 ATP6V0C FHIP1B PPIL3 RAD51C SFMBT1 CMKLR1 TYW5 RABL6 PNKD ARL17A NUP50 KRT10 ATF5 HSBP1L1 MFN2 DDT NEK6 DDX43 NOC4L ANGEL1 RRP1B ZNF814 CENPC PRR4 PPM1N BLTP3A TTC31 XRCC1 ZNF649 TSTD1 DRC9 SETD9 ZFAND2A SLC25A13 ZNF584 FAM114A1 DGKQ ARL15 VAC14 SRCAP DSTN TTF2 PUF60 DPEP2 NAPRT PCBP2 P2RY1 CERS4 IGHMBP2 ZNF438 BBS2 S100P NEU4 RDX LTBR NXPE3 NFXL1 GSTO1 ZNF738 CHRFAM7A NAA60 ZNF83 MOGS VARS2 ZNF671 SHISA4 LPCAT1 ZNF677 POLR2C RRP7A RNF216 DDX59 CSNK1E ERV3-1 PITPNA PPT1 SURF1 PBX2 EVC PARVB ICAM4 KLHDC8B EPHB1 SDHC ANXA1 ZNF429 PARP8 NFU1 HEBP2 ALAD BET1L A4GALT FASTKD4 LRRFIP2 MAP3K7CL ARL4C WDR18 LIN7A AFG2B CDA WDR6 LIMK1 LGALS3BP FMN1 PGD CNNM4 NDUFS8 MB21D2 FABP3 CTSC PAQR6 ITIH4 ANTXR2 SERPINE1 STX2 MRPS9 PIAS2 FAAH EIF3G RPL8 ACTR8 DDI2 THAP3 APBB1 PLEKHG3 JPT2 MSR1 RTN2 ATP8B4 TAGLN SNX16 NISCH CES1 RPS9 ZNF629 GRK6 PDCD1 NECTIN2 XRRA1 ACADVL DNTTIP1 GCLC CD52 PLBD1 NLRP2 ACCS ZC2HC1A SLC12A9 MXRA7 LAMP1 KIF22 KIF1B UCP2 PFKP C1D GPN3 RPS26 SLC25A37 DTNB EXOSC6 HAUS4 UVSSA NEMP2

Column: 13059_2018_1601_MOESM5_ESM.xlsx-Table_S3a-Unnamed_2
Caption: genes (eQTM-genes) associated with at least one CpG in one population group (Additional file **5**)  Table S3. (XLSX 157 kb)
Genes (693): ASNSD1 SYNJ2 LDHA TSNARE1 CDC42EP1 AFDN HLA-F HLA-DQA2 P2RX5 NFXL1 KANSL1 CPT1B TBC1D12 ITGAE ANTXR2 PDCD1 VNN1 CBLN3 FLCN XRCC1 C1QA ADORA2B NDUFS2 PPIL3 ITGAM AFG2B CYB5R2 NARF TYW2 GPN3 ACSL5 LY6K RPL17-C18orf32 GSTM2 HEBP2 DPY19L1 GTF2F1 C1orf216 MROH6 NUMBL AKAP10 NUCB1 WLS AP3M2 NECAP2 CYP4F3 LRRC23 D2HGDH SIRAL2 ZNF79 LAMB2 SYNC DNAJC8 ZNF701 OBI1 CCDC50 RIN1 FASTKD4 USE1 EPHB1 HLA-DRB1 ZACN AHNAK EIF2B2 FABP3 FBXO31 POLR2C FIG4 NUP43 CDK11A GGT1 PIGB MPHOSPH6 APOBR NTPCR ACTR1B WDR18 NSUN4 MRI1 JRK CD164 TBCD SIGLEC9 CYP27A1 CERS4 ERAP2 LRRC37A ZNF429 ZZEF1 RBBP8 ZNF772 MOGS ECHDC3 SULT1A1 BCR UCP2 PCIF1 GSTM4 VEGFB GCLC ABHD11 HASPIN NEDD1 TRIM66 P2RY11 ANGEL1 ZNF175 HRH1 SLAMF8 ZNF584 ATF5 ABAT ABR RPL9 ALG12 TTC31 IMPA1 RDH13 PLBD1 TRAPPC10 RRP7A SLC49A3 DDX59 SGTA ARL16 GRK6 FAM89A DSTN ACADVL CRISPLD2 TYW5 TOP6BL GLMP POU6F1 XRRA1 CHCHD10 NUP50 CFAP99 TP53I3 NSA2 LILRA6 TLE5 FAM24B RNF216 UBXN6 PABPC4 LAMP1 ZNF776 JPT2 SPSB1 DCBLD1 CATSPER2 STRBP EXOSC9 PCNX4 SHISA4 FRA10AC1 RASA3 RPS9 PSMB1 HEATR6 STAC3 NISCH DNTTIP1 CDC16 LY6G5C ZDHHC13 RPS6KA1 SFMBT1 RAI14 NLRP2 RETREG3 BUD13 MRPL51 PAQR6 SIGLEC10 DDX39B VAMP1 CCDC57 DPF2 EEIG1 LRRFIP2 FAAH SH3BP1 SMN2 NMB AMZ1 TBKBP1 NECTIN2 ZNF708 CDKN3 SEMA4B SLC12A7 HPD WDR45B PYGB MOCS2 TRAF5 UBE2Z LRP12 NFE2L3 CHURC1 SLC22A5 MAN2C1 KIF1B GOLM1 TPSAB1 RRP1B B3GNT8 SGMS2 ARL17A BBS2 REX1BD ICMT CDIP1 ADPRM INTS1 NFU1 PTGS1 PRKCB SETD9 CHRNB1 CPSF1 SPACA6 DDT HGSNAT ITGB7 DLG4 CMKLR1 ZNF134 CD52 UBA52 TLK1 CD247 NPRL3 TMEM18 FZD1 APOC1 C5AR2 P2RY1 HLA-DQB2 COXFA4L3 TTF2 FDX1 ATP5IF1 MAP1S SLC25A34 NRP1 GLIS3 MAP3K13 NOC4L PCBP2 ZNF629 ARL4C ZNF532 CDS2 RNASET2 SMARCB1 PRKAG3 ZNF718 UBASH3B ZNF879 TRIM37 RCBTB1 WDR6 LIG4 NEMP2 CD244 TMEM176B ZNF641 PARVB SEL1L3 CRELD2 VRK3 MCM7 EML3 FMNL2 CCDC92 GPR137B TFCP2 ZNF493 PIAS2 CAMKK2 PER3 ARL14EP BNIP2 CHRFAM7A ZNF438 B3GALNT2 CEP128 SKAP2 MYO15B THBS3 EXOSC6 SRCAP GLB1L EIF3G MAP3K7CL STAMBP ANXA1 MEP1A FOXJ2 SLC4A7 MB21D2 MATK BSG TRIM27 LIN7A PARP8 GAA KIR2DL4 NT5C3B YBEY ZNF821 GSTO1 PNKD ARAP2 KLHL17 LAMC1 LEPROTL1 SLC67A1 PPP1R11 DBNDD2 ZNF473 F13A1 PPM1N HSBP1L1 VPS9D1 CRYZ NCAPD2 MRPS16 SLAMF9 VSIG10 S1PR3 ATP8B4 FHL3 PRR4 CASP7 CEACAM3 WNK1 GTF2A2 VASH1 LMTK1 ADCY3 GSTM1 SYT17 PEAK3 PEX6 CNNM4 IGHMBP2 OSCAR FHIP1B STX2 BORCS7 HAUS4 ME3 FCER2 PGGHG NUDT22 NT5DC2 PFKP AMDHD2 SNX11 RUBCNL ITGB2 ERI1 PLEC SPTBN5 GALNS EMC4 BET1L ENTREP3 RNPEP CDA TNFRSF10A SLC25A29 HERPUD2 DCXR A4GALT CYBC1 RGPD8 LSP1 SLC25A19 LPCAT1 NAPRT HLA-DPB1 SUCLG2 SDHC ENGASE PLPP1 BAIAP2 TMEM176A VARS2 COG8 NDUFS8 NAV1 PPP2R3C MATCAP1 SERPINB6 FPGS DNAJC4 ELP3 ATP6V0C ELF2 BMAL2 NKG7 DNMBP FMN1 TRAPPC4 RETN ZNF875 FCHO2 C1orf54 LIMK1 SLC25A13 MRPL21 PBX2 TPMT GCC2 CEP104 CLIP4 KLHDC8B SLC1A5 DHRS7 NEU4 FAN1 ZNF547 S100P BLTP3A EFCAB14 MYOM2 ST6GALNAC4 BCL2L11 DTNB RING1 PUF60 MSRB1 TXK ITIH4 RTN4RL2 SH3BP4 MFSD11 EVC FPR1 FCGR2C NMRAL1 PRDX2 PNMA1 HLA-DQB1 IFRD1 PTPRM MAP2K5 ACTR3 DDI2 P2RX4 TPSB2 DLG5 SIDT2 LTBR CLN8 TNNI2 SERPINE1 EXOC3 SUSD1 SPATA20 RTEL1 ZNF649 ZNF814 NHERF2 GABBR1 NAA60 PGD ACCS CAPG NDUFA12 JUP TMEM163 ANXA6 UBR4 CSKMT BCL9L SMG9 SMARCD1 ZNF677 PLEKHG3 GRB10 C3AR1 MICB MRPS9 PROCR SMG5 CENPC ZNF738 EXOC2 DEXI PCGF3 SLC25A37 DOCK7 RTL6 FLNB MEI1 CBX3 TREM1 ZC2HC1A LGALS3BP DDX43 U2AF1L4 PDK1 C19orf47 MED22 GRHPR MN1 SSBP3 STYXL1 KRT10 HDGFL3 TMEM80 WDR91 SH3PXD2B AHRR ANKLE1 SCP2 GJB2 FAM216A TRAPPC2B IQGAP1 PDXDC1 TTC38 MSR1 CTSC GCNT2 CEP295NL GDPD3 TSPAN33 TSSC4 AP4E1 TOP1MT SEC11A SPRING1 ARL11 PDPR HDDC2 SLC41A3 CEP68 DNAJC15 QTRT1 PPT1 RDH5 RGL2 NCF4 DYSF FADS2 ZNF586 ULK4 DPEP2 UBL5 POLR2J H1-0 ZFAND4 RPL8 NEK6 HLA-DRB5 ACTMAP PPP1R17 MFN2 EEF2K FAM114A1 CYP2S1 MXRA7 TLE1 VAC14 FEM1B CARD9 YPEL3 IL32 CEP85 PAX8 DGKQ IQCB1 ZNF83 SLC12A9 CD81 PTPRCAP SNX16 B3GNT2 RTN2 ABCC5 NQO2 ERV3-1 SSR2 SIRT1 ZC3H3 ICAM4 DRC9 CISD2 WWC2 HTATIP2 TRPM4 PLXNB2 LIN7B HOXB2 C1D TFPT OSBPL5 APOE DCTN5 SDS TM4SF19 BTN2A1 ZDHHC16 LGALS2 ZNF671 SIRT7 PDPN ARV1 PLA2G4C MAT2A TREML4 RAD51C SGF29 SURF1 ALAD TOP3A CYB5R3 NXPE3 SLC35B2 CLEC12B CAMKK1 GSTM3 THAP3 SLC4A8 HPS3 LNPEP FPR2 RBM6 GEN1 TAF7 NCAM1 CES1 DENND2D PGM2 DCSTAMP DDX11 RPS26 MARK3 TMTC1 DAPK1 NCS1 POLR2L LOXL3 PLTP ARVCF CALML4 NRDC CIZ1 KIF22 ANPEP ARL15 TSTD1 TBC1D8 RDX ZNF117 FRRS1 ZFAND2A TDRD9 CIB1 CLMN PITPNA ADH5 GDPD5 MTNAP1 DNPEP ROGDI PLCB2 SFXN5 TAGLN TRAM2 APBB1 LSM7 LST1 CD151 TEC ACTR8 LY96 DDR1 ANKRA2 TPRG1 CSNK1E QPCTL RABL6 UVSSA NPPA GTF2H1

Column: 13059_2018_1601_MOESM5_ESM.xlsx-Table_S3b-Unnamed_1; 13059_2018_1601_MOESM5_ESM.xlsx-Table_S3b-Unnamed_2
Caption: genes (eQTM-genes) associated with at least one CpG in one population group (Additional file **5**)  Table S3. (XLSX 157 kb)
Genes (37): PPP1R17 TRAF4 TMEM176A BLTP3A HLA-DQB2 C19orf47 EHF TMEM176B SYNJ2 LIG1 CHI3L1 TMEM71 FAM78A GSTM1 SPMIP3 NFXL1 P2RX4 ADPRM PROZ DTX2 ASAH1 ENGASE MROH6 ZNF718 A4GALT ITGA1 FCER2 CDC42EP1 TG SLC25A37 HHLA2 FAM89A CYB5R2 TMTC1 PHF20L1 MC1R CLN6

Column: 13059_2018_1601_MOESM5_ESM.xlsx-Table_S3c-Unnamed_1; 13059_2018_1601_MOESM5_ESM.xlsx-Table_S3c-Unnamed_2
Caption: genes (eQTM-genes) associated with at least one CpG in one population group (Additional file **5**)  Table S3. (XLSX 157 kb)
Genes (51): A4GALT HLA-DQA2 CLN6 ADSS2 CDC42EP1 TLCD1 ADORA2B EHF GPAA1 NFXL1 IDO2 GSTM1 B3GALNT2 GSTO1 TRIAP1 NKG7 SLC25A37 LGALS2 SPMIP3 TPSAB1 CHI3L1 TMEM176A TPSB2 P2RY1 PNKD HHLA2 KCTD20 ARSB MRPS6 C19orf47 ENGASE FCER2 MROH6 ZC2HC1A DTX2 SYT1 PPP1R17 HLA-DQB2 CYB5R2 FGF2 P2RX4 TRAF4 LIG1 FRRS1 RRP1B CCDC69 TMTC1 TNNT1 ADNP2 P2RY11 TMEM176B

Column: 13059_2018_1601_MOESM5_ESM.xlsx-Table_S3d-Unnamed_1
Caption: genes (eQTM-genes) associated with at least one CpG in one population group (Additional file **5**)  Table S3. (XLSX 157 kb)
Genes (87): CYB5R2 PATZ1 NECAP2 NEDD8-MDP1 ASPSCR1 A4GALT AMZ1 NLRP2 B3GNT7 TNNT1 CYP19A1 P2RY1 UBTD2 PNMA1 TXK CDC42EP1 CLN6 SKIC3 MROH6 CDC42SE1 LGALS2 C19orf47 FABP3 CMKLR1 CXCR5 NFXL1 AFDN C1QA EXOSC9 ADPRM CEACAM3 CTSS ADORA2B TMTC1 LIG1 NAPRT PPP1R17 SYNJ2 MFN2 DTX2 SPMIP3 MRPL21 TTI2 NCAPG2 HLA-DQB2 TMEM176A GSTM1 NUMBL EHF HLA-DQA2 LTA CARD9 HOXB2 LAMB2 PGM2 RRP1B SERPINA1 ITGA1 GLB1L P2RY11 NT5C3B ZNF718 FAM89A CYP7B1 TPSAB1 LPAR1 RIN1 PNKD NKG7 CHI3L1 SNX16 FCER2 GOPC RAI14 TMEM176B SLC22A5 SERPINB6 TPSB2 DDX55 SLC25A37 SPATA20 ARL5B OTUB1 FIG4 MKNK1 ASNSD1 MDGA1

Column: 13059_2018_1601_MOESM5_ESM.xlsx-Table_S3d-Unnamed_2
Caption: genes (eQTM-genes) associated with at least one CpG in one population group (Additional file **5**)  Table S3. (XLSX 157 kb)
Genes (88): CEACAM3 PATZ1 TMTC1 FABP3 SPMIP3 EXOSC9 FIG4 NT5C3B ASNSD1 CDC42EP1 SLC25A37 PPP1R17 LIG1 C1QA TMEM176B RRP1B CTSS HLA-DQB2 FAM89A OTUB1 NUMBL NKG7 TTI2 SKIC3 CLN6 RAI14 CHI3L1 CDC42SE1 AMZ1 TPSB2 ADPRM NCAPG2 HLA-DQA2 AFDN LAMB2 SERPINA1 GOPC TNNT1 ASPSCR1 MDGA1 TMEM176A LPAR1 CARD9 PGM2 TXK TPSAB1 CYB5R2 A4GALT GSTM1 ZNF718 CYP7B1 NECAP2 NLRP2 MKNK1 CMKLR1 PNMA1 SYNJ2 SERPINB6 CYP19A1 GSTT1 MRPL21 LTA GLB1L HOXB2 MROH6 PNKD UBTD2 LGALS2 CXCR5 SPATA20 ADORA2B RIN1 EHF DDX55 NFXL1 P2RY1 P2RY11 ITGA1 C19orf47 SNX16 NEDD8-MDP1 NAPRT FCER2 ARL5B SLC22A5 DTX2 B3GNT7 MFN2

Column: 13059_2018_1601_MOESM5_ESM.xlsx-Table_S3e-Unnamed_1; 13059_2018_1601_MOESM5_ESM.xlsx-Table_S3e-Unnamed_2
Caption: genes (eQTM-genes) associated with at least one CpG in one population group (Additional file **5**)  Table S3. (XLSX 157 kb)
Genes (93): PRMT3 UBR2 TREML4 GGPS1 SEC23B GABBR1 TARM1 NECAP2 ZNF343 RP9 DDX43 ZNF816 TLE5 MVB12A SNX16 TMTC1 CXCR5 APOC1 MXRA7 FOXD4L1 PDGFB FAM24B FPR2 P2RY1 POU6F1 RET C19orf47 RRP1B SLC9D1 RAI14 PER3 GJA3 NPIPB6 HLA-DQB2 DENND2D GPATCH2L A4GALT BCL2L14 FAN1 LPAR1 LIFR CLEC4F NPPA TUBA1C GPR161 WDR77 GLB1L MDGA1 FAM89A INAFM1 AMZ1 CYP19A1 PARP8 C1orf216 PLCL2 PGAM1 SCO1 PDK1 NUP50 SERPINB6 CCDC9 ZNF718 DNHD1 CLCN6 SPTLC2 NLRP2 SKIC3 TIPRL PROCR RAD51C EXOSC9 CYP4F3 CD1D PNMA1 CARM1 UBFD1 ADPRM YME1L1 NSUN6 HPD P2RY11 HLA-A STAP1 SMN2 LY6G5C RTP5 KRABD5 SCP2 TMEM221 ANGPTL6 JKAMP ARL5B HSDL1

Column: 13059_2018_1601_MOESM6_ESM.xlsx-Table_S4a-Unnamed_2
Caption: At FDR = 5%, we identified 1**6**  Table S4. (XLSX 36 kb)
Genes (138): FRRS1 EEIG1 MAP3K13 CLMN GCLC LTBR HRH1 DENND2D TFPT GTF2H1 DLG5 XRRA1 DTNB LAMC1 ECHDC3 GSTM4 NPPA TAGLN HDDC2 BET1L UVSSA RDH5 TMEM80 ADPRM DYSF RAI14 GLB1L TREML4 CYP27A1 THBS3 ZNF83 ZNF532 SLC67A1 CASP7 HLA-DRB5 ZNF875 RETN CDS2 PRDX2 CATSPER2 HPD CCDC92 SH3BP4 S1PR3 SEL1L3 TPSB2 PAQR6 FADS2 LIG4 PDPR NKG7 PDK1 NMRAL1 FLNB CDC42EP1 LY6G5C NECTIN2 PAX8 TMEM176A TLE1 S100P CEP68 BSG PLXNB2 SFMBT1 NQO2 SH3BP1 ICAM4 NAPRT KLHL17 CCDC50 FCER2 PNKD U2AF1L4 ANKLE1 NEU4 CBLN3 CRISPLD2 CYB5R2 NUMBL D2HGDH CHRNB1 GDPD5 ZNF708 CES1 GOLM1 ZNF677 KANSL1 BAIAP2 SLC12A7 ZNF718 SLC22A5 MROH6 HLA-F RDH13 FDX1 DGKQ TMEM176B HOXB2 P2RY11 AMZ1 SIGLEC10 SIDT2 HLA-DQB2 HLA-DQA2 GSTM1 CD81 BORCS7 ABAT CYP4F3 SYNJ2 PLEKHG3 PDPN FCHO2 RRP7A KRT10 FPR1 PEX6 POU6F1 PDCD1 PLA2G4C TMEM18 P2RY1 SLC4A8 NLRP2 TOP3A SPATA20 TPSAB1 A4GALT ZNF438 ZNF772 OSCAR CYP2S1 NCS1 NT5C3B TMTC1 ALAD SPSB1

Column: 13059_2018_1601_MOESM6_ESM.xlsx-Table_S4a-Unnamed_3
Caption: At FDR = 5%, we identified 1**6**  Table S4. (XLSX 36 kb)
Genes (140): OSCAR LY6G5C PDPN CYP4F3 TPSAB1 CATSPER2 RDH13 AMZ1 BORCS7 FADS2 TMTC1 NPPA KANSL1 GCLC DGKQ CES1 TAGLN CYB5R2 HLA-F FPR1 DLG5 THBS3 GOLM1 CCDC50 SIGLEC10 TMEM80 FRRS1 HLA-DQA2 DTNB D2HGDH PLXNB2 LAMC1 FCGR2C NCS1 NT5C3B DYSF CBLN3 PDCD1 ECHDC3 HOXB2 SLC22A5 TLE1 HLA-DRB5 SH3BP1 SYNJ2 FCHO2 KLHL17 ICAM4 ALAD FDX1 RAI14 RRP7A ZNF532 PLEKHG3 LTBR RDH5 ZNF438 POU6F1 GSTT1 NECTIN2 CEP68 SLC4A8 BSG PNKD GSTM4 NMRAL1 ZNF83 XRRA1 MAP3K13 CHRNB1 CYP2S1 PLA2G4C TMEM18 HRH1 PAQR6 TMEM176B GSTM1 P2RY1 SLC67A1 SLC12A7 CDS2 PRDX2 S100P TFPT CRISPLD2 CDC42EP1 GTF2H1 GDPD5 KRT10 ANKLE1 CASP7 TOP3A UVSSA ABAT SIDT2 PDPR SPATA20 NUMBL ZNF772 TREML4 CYP27A1 A4GALT TPSB2 HDDC2 ZNF708 ZNF718 ZNF875 S1PR3 PEX6 RETN NLRP2 FCER2 ZNF677 PAX8 ADPRM LIG4 PDK1 CD81 SFMBT1 P2RY11 EEIG1 DENND2D HLA-DQB2 CLMN BET1L NKG7 SEL1L3 SPSB1 CCDC92 U2AF1L4 FLNB NEU4 HPD SH3BP4 TMEM176A BAIAP2 MROH6 GLB1L NQO2 NAPRT

Column: 13059_2018_1601_MOESM6_ESM.xlsx-Table_S4b-Unnamed_2
Caption: At FDR = 5%, we identified 1**6**  Table S4. (XLSX 36 kb)
Genes (6): ZNF718 CHI3L1 SYNJ2 CLN6 TMEM176B TMTC1

Column: 13059_2018_1601_MOESM6_ESM.xlsx-Table_S4b-Unnamed_3
Caption: At FDR = 5%, we identified 1**6**  Table S4. (XLSX 36 kb)
Genes (7): GSTT1 CHI3L1 CLN6 TMTC1 ZNF718 SYNJ2 TMEM176B

Column: 13059_2018_1601_MOESM6_ESM.xlsx-Table_S4c-Unnamed_2; 13059_2018_1601_MOESM6_ESM.xlsx-Table_S4c-Unnamed_3
Caption: At FDR = 5%, we identified 1**6**  Table S4. (XLSX 36 kb)
Genes (10): ADSS2 EHF HLA-DQB2 TLCD1 TMTC1 PPP1R17 TRAF4 TMEM176A TPSB2 P2RY1

Column: 13059_2018_1601_MOESM6_ESM.xlsx-Table_S4d-Unnamed_2
Caption: At FDR = 5%, we identified 1**6**  Table S4. (XLSX 36 kb)
Genes (20): FCER2 AMZ1 TPSAB1 TMTC1 HLA-DQB2 SLC25A37 SNX16 NLRP2 P2RY1 ZNF718 TMEM176A CHI3L1 LTA SPATA20 TPSB2 GLB1L TMEM176B A4GALT B3GNT7 P2RY11

Column: 13059_2018_1601_MOESM6_ESM.xlsx-Table_S4d-Unnamed_3
Caption: At FDR = 5%, we identified 1**6**  Table S4. (XLSX 36 kb)
Genes (21): TMEM176A FCER2 TMTC1 B3GNT7 P2RY1 HLA-DQB2 GLB1L SLC25A37 NLRP2 SPATA20 SNX16 LTA ZNF718 AMZ1 A4GALT TMEM176B CHI3L1 GSTT1 TPSAB1 TPSB2 P2RY11

Column: 13059_2018_1601_MOESM6_ESM.xlsx-Table_S4e-Unnamed_2; 13059_2018_1601_MOESM6_ESM.xlsx-Table_S4e-Unnamed_3
Caption: At FDR = 5%, we identified 1**6**  Table S4. (XLSX 36 kb)
Genes (8): P2RY1 AMZ1 LY6G5C NPIPB6 ARL5B TREML4 TMTC1 GLB1L

Column: 13059_2018_1601_MOESM4_ESM.xlsx-Table_S2-Unnamed_1
Caption: SNP, for a total of 672 trans-meQTLs that involved 91 independent loci (Additional file **4**)  Table S2. (XLSX 75 kb)
Genes (88): CREB3L2 FOXK1 ZNF23 ZNF45 IRF1 KLF16 NCOR1 CREM ZNF879 CNOT8 ESRRA GLI4 HMGA2 SMAD1 TCF7 CREBRF HNF1B ZNF155 BLZF1 FUBP1 NFYB ZBTB25 ZNF780A CEBPB MRTFB FOXD4 ZNF71 DRAP1 HMGA1 ZNF816 ZNF585B ZNF615 TAF10 ZNF585A HSF2 FOSL2 PCGF6 ZNF354B TFDP1 ZNF600 TGIF1 MZF1 ZNF33A MYPOP ZNF35 ZNF354C ZNF7 ZNF28 ELK4 ZNF251 CAPN15 ZNF780B FOXO1 ZNF641 TRIM28 ZNF577 ZNF445 AHR ZNF514 ZNF286A ZNF146 CTCF GATAD2B NFIL3 ZNF83 ZNF496 CNBP JUND NFXL1 NFKB2 ZNF565 ZNF16 TRIM22 NFATC1 FOSL1 NACC2 IRF2 MTA1 IRF8 L3MBTL1 ZNF699 ZNF429 ZNF432 FOXI1 ZNF197 TAF5 ATF6B ZNF37A
